Paper: PMC8541875
Gene lists read by software from the paper's tables and supplementary files (Rummagene). Names were converted to human gene symbols, whatever the organism studied; row order is not kept.

Column: MI2021-2503378.nxml--IL-1_family
Caption: The IL-1 family members (**Table 1**)  IL-1 family of ligands and receptorsIL-1α, IL-1βIL-1βIL-1RaIL-18IL-33IL-36α, β, γIL-36RaIL-37IL-38
Genes (6): IL37, IL18, IL6R, IL1B, IL36RN, IL38
